Paper: PMC11756403
Source: Rummagene, which extracts columns of genes from supplementary tables. Genes are given as human symbols even where the study used another organism, and not in the table's order.

Column: 41536_2025_Article_391.nxml-Table_1-Protein
Genes (9): LUM, ADIPOQ, HRG, THBS4, PRL, COL12A1, FMOD, PRG4, POSTN
